Gene lists read by software from the paper's tables and supplementary files (Rummagene). Names were converted to human gene symbols, whatever the organism studied; row order is not kept.

Genes (6): CCL4, CXCL12, KLRK1, CCL3, KLRC1, CCL5
Column: Table_1.docx-0-RT-qPCR
Caption: normalized to glycer- aldehyde-3-phosphate dehydrogenase (GAPDH). Sequences of the primers used are shown in **Supplementary Table 1**  Click here for additional data file

Paper: PMC10704197
